Paper: PMC4793143
Gene lists read by software from the paper's tables and supplementary files (Rummagene). Names were converted to human gene symbols, whatever the organism studied; row order is not kept.

Column: IJN2016-9498013.nxml--Evaluated_MMPs
Genes (5): MMP10, MMP2, MMP8, MMP9, PAPPA
